Source: Rummagene, which extracts columns of genes from supplementary tables. Genes are given as human symbols even where the study used another organism, and not in the table's order.

Genes (22): ADRB2, AGT, ALAS1, ANGPTL3, APOC3, AR, C5, CASP2, CCN2, CHST15, HAO1, HSD17B13, KRAS, LDHA, LPA, PCSK9, SERPINA1, SERPINC1, SERPINH1, TP53, TRPV1, TTR
Column: pharmaceutics-14-00260.nxml--Target_Gene
Caption: phase III clinical trials. All the siRNAs identified in our analysis are listed in **Table 2**  Small interfering RNAs (siRNAs) approved or in clinical developmentTTRALAS1PCSK9HAO1SERPINC1LDHACASP2TP53TRPV1HBsAgSERPINA1HSD17B13ANGPTL3APOC3ADRB2SERPINH1C5viral HBVCHST15LPACTGFKRASARPTGS2/TGFB1AGT

Paper: PMC8876811
